Paper: PMC11723402
Source: Rummagene, which extracts columns of genes from supplementary tables. Genes are given as human symbols even where the study used another organism, and not in the table's order.

Column: nutrients-17-00198.nxml-Table_2-Nearest_Gene_b
Genes (25): AMT, ARG1, ARHGEF40, CCT2, CYP3A7, DHX38, DLD, EBPL, HNF4A, HOGA1, IRS1, MBNL1, PCCB, RPAIN, RSPO3, SHROOM3, SLC39A8, SLC7A2, SUFU, THEM4, TNKS2, TRPS1, USP34, WARS1, ZNF541
